Paper: PMC12020248
Gene lists read by software from the paper's tables and supplementary files (Rummagene). Names were converted to human gene symbols, whatever the organism studied; row order is not kept.

Column: 13023_2025_Article_3689.nxml-Table_2-MCC; 13023_2025_Article_3689.nxml-Table_2-EPC
Genes (8): THBS2 ITGBL1 MXRA5 POSTN COMP ACAN VCAN ITGA11

Column: 13023_2025_Article_3689.nxml-Table_2-DMNC
Genes (9): ITGBL1 VCAN COMP FGF7 THBS2 ITGA11 ADAMTS2 POSTN MXRA5

Column: 13023_2025_Article_3689.nxml-Table_2-MNC; 13023_2025_Article_3689.nxml-Table_2-Degree; 13023_2025_Article_3689.nxml-Table_2-Radiality
Genes (8): ACAN VCAN COMP FGF7 THBS2 ITGA11 ITGBL1 POSTN

Column: 13023_2025_Article_3689.nxml-Table_2-BottleNeck
Genes (8): ITGA11 VCAN KRT14 ADAMTS2 POSTN TNFRSF11B ACAN THBS2

Column: 13023_2025_Article_3689.nxml-Table_2-Eccentricity
Genes (8): THBS2 ADAMTS2 TNFRSF11B ITGA11 KRT14 POSTN VCAN FGF7

Column: 13023_2025_Article_3689.nxml-Table_2-closeness
Genes (7): ACAN FGF7 ITGBL1 POSTN THBS2 ITGA11 COMP

Column: 13023_2025_Article_3689.nxml-Table_2-Betweenness; 13023_2025_Article_3689.nxml-Table_2-Stress
Genes (8): FGF7 KRT14 ITGA11 ACAN VCAN THBS2 COMP POSTN

Column: 13023_2025_Article_3689.nxml-Table_2-Clusteringcoefficient
Genes (10): ITGA11 VCAN THBS2 KRT16 ITGBL1 KRT8 TNFRSF11B PRRX2 ADAMTS2 MXRA5
